Paper: PMC10881513
Gene lists read by software from the paper's tables and supplementary files (Rummagene). Names were converted to human gene symbols, whatever the organism studied; row order is not kept.

Column: 41467_2024_Article_45842.nxml-Table_1-Yeast_RNAPII
Genes (9): POLR2A, POLR2C, POLR2D, POLR2E, POLR2F, POLR2G, POLR2H, POLR2I, POLR2K
